Paper: PMC5360268
Gene lists read by software from the paper's tables and supplementary files (Rummagene). Names were converted to human gene symbols, whatever the organism studied; row order is not kept.

Column: pone.0173943.s002.doc-0-Antibody
Caption: list of all monoclonal antibodies and fluorochromes used in the study is shown in **S1 Table**  Monoclonal antibodies and fluorochromes used in the study.Complete list of all monoclonal antibodies and fluorochromes used in the study.(DOC)  Click here for additional data file
Genes (6): CD38 B3GAT1 PECAM1 FAS CD8A CD4
